Paper: PMC5424532
Gene lists read by software from the paper's tables and supplementary files (Rummagene). Names were converted to human gene symbols, whatever the organism studied; row order is not kept.

Column: v1.xml-Table_1-Chemokine_Ligand_or_Receptor
Genes (8): CCL5 CCR2 CCR5 CX3CR1 CXCL16 CXCR2 CXCR3 CXCR6
